Source: Rummagene, which extracts columns of genes from supplementary tables. Genes are given as human symbols even where the study used another organism, and not in the table's order.

Genes (17): MPO, LTB4R, CHRM1, APP, CXCR2, ACE, ITGB1, GSK3B, MME, VEGFA, IL4, VCP, IL1B, IL6, GRIN2B, MAPT, BACE1
Column: fphar-13-893244.nxml--name
Caption: betweenness centrality, closeness centrality, and degree of nodes in the network are shown in **Table 3**  Topological parameters of the targetsIL6APPVEGFAMPOITGB1IL1BACEMMEMAPTIL4CXCR2GRIN2BVCPGSK3BLTB4RCHRM1BACE1

Genes (135): LRP5, A2M, PARK7, MTHFR, KLK6, HSD17B10, ATP7A, MPO, JAM2, SERPINA3, HLA-DRB1, GAA, SORL1, HTT, APP, PRKN, SMPD1, NDUFA6, ABCA7, GSK3A, MT-ND2, NOD2, PMP22, DNM2, IFNG, UCHL1, TTR, BIN2, PKD1L3, LRRK2, CYBB, PSEN1, NCF4, SOD1, IL1B, NDUFA5, DYNC1H1, CLDN17, SNCA, BDNF, DCHS2, NCAPD2, NCF2, ANPEP, INS, UTP11, NPEPPS, GJB1, BACE1, MYO18A, ECHDC3, PINK1, ABCA1, UNC5C, ACE, PKD2L1, FRMD6, NEUROD6, ATG4C, LMNA, APOE, ATP7B, PRNP, NR1D1, NEFL, NCF1, PKD1, TGFB1, GSK3B, ZNF628, MAPT, LMF2, APBB1, MFN2, GDAP1, MME, QRFPR, LRP10, RET, AGL, TBK1, SDCBP2, HFE, MMP19, CDK18, PTEN, FAS, LCMT1, GPRASP3, APBA3, KCTD2, TREM2, MT-ND1, NPC1, RYR1, ECSIT, MPZ, GBA1, HLA-DQB1, VWF, GOLGA6L2, GSAP, CTDSP2, PTCD2, TARDBP, SQSTM1, NETO1, SH3BP5, FBXO2, MS4A4E, GARS1, CTSD, ADAMTS4, TP53, PSEN2, IL6, ITGB7, AMIGO1, PLAU, CYBA, GFAP, ABCA4, IL10, VCP, ADAM10, GDNF, TNF, SORCS3, C20orf203, HIF1A, SNX12, GMNC, CALML5, PSAP, NOS3
Column: Table4.XLSX-Sheet1-APP
Caption: Click here for additional data file

Genes (198): ZNF628, GSK3B, QRFPR, NDUFA5, GOLGA6L2, GSK3A, ABCA4, LMNA, NR1D1, AMIGO1, GJB1, ROBO2, NCF2, LCMT1, HIF1A, HSD17B10, PMP22, INS, ABCA7, HTT, TNF, ATP2B3, RBFOX3, HLA-DQB1, GAA, CTSD, MFN2, SOD1, PSEN1, PSEN2, UTP11, NOS3, CPLX1, RET, LTB4R, KCNA2, TTR, SORCS3, NEUROD6, GABRB2, PTAFR, LRP10, APOE, HGF, PTEN, SYN2, TP53, NOD2, ADAM10, BACE1, C20orf203, SQSTM1, TREM2, GBA1, LMF2, SLC12A5, CYBA, PKD1L3, VEGFA, SNCA, MS4A4E, BRCA1, HTR5A, UCHL1, IL10, MT-ND1, EPHA5, GRIN2A, KCTD2, PKD1, ATP7B, PVALB, DNM2, CHRM1, PLCB1, ECSIT, MT-ND2, GLRB, ANXA1, TBR1, OPCML, RBFOX1, SV2B, GFAP, ABCA1, ITGB7, CACNG3, GABRG2, FRMD6, GARS1, NRXN3, ATP2B2, CALB1, PARK7, APBB1, GABRA1, SEMA3E, IL4, PSAP, NPEPPS, RAC2, ITGB1, CLDN17, BDNF, A2M, DYNC1H1, KLK6, TGFB1, LRP5, NCF1, RYR1, HTR2A, VWF, FAS, IFNG, CD44, APP, ATG4C, GRIN2B, PRKCG, VCP, MAPT, APLNR, PINK1, PLAU, CALML5, NRXN1, NCAPD2, CDH1, IL6, GDAP1, SNX12, SMPD1, MPO, GDNF, FBXO2, MTHFR, SERPINA3, SYT1, GMNC, TBK1, F2RL1, NCF4, UTS2B, SDCBP2, HTR1A, SLC17A7, HFE, HPCA, HLA-DRB1, MET, DNM1, NETO1, NEFL, GSAP, APBA3, SH3BP5, TARDBP, NPC1, PKD2L1, SYN1, RAC1, PTCD2, CYBB, DLGAP1, GPRASP3, MME, MYO18A, ADAMTS4, EPHA4, EFNA3, CXCL5, PRNP, PRKN, JAM2, CDK18, GNG3, RPH3A, ATP7A, AGL, TAC1, ECHDC3, DCHS2, FAM163B, LRRK2, ANPEP, HOMER1, UNC5C, ACE, MPZ, F2RL3, MMP19, SORL1, NDUFA6, CXCR2, CTDSP2, BIN2, IL1B
Column: Table5.XLSX-Sheet1-SNAP25
Caption: Click here for additional data file

Genes (730): CASP8, CDC25C, KMO, HPSE, ODC1, KCNA5, MTAP, SLC5A7, AKR1B1, AURKA, TGFBR1, CREBBP, CPA6, PPM1B, MMP3, RET, CXCL12, CES2, GLI1, DRD3, MAOB, HDAC1, KCNN2, CTRC, CA3, IDO1, ADRA2A, GPBAR1, NOX1, OGA, HMGB1, GSTA1, ABCB11, MAP3K14, ACER2, KDM5C, RXRG, NRAS, CA6, SLC6A4, PDPK1, CSNK2A1, CA2, HRH2, PRKCD, ADH1B, CASP7, GLRA2, NAALAD2, CHKB, ENGASE, ENPEP, CA13, ALDH5A1, ALOX5AP, YARS1, GRM8, PTK2, MIF, THRB, SYK, CELA1, HTR1D, SHBG, FEN1, PRKDC, CYP17A1, NOS3, MDM2, RARB, GRM6, C5AR1, NOS1, EGLN1, SLC28A3, IMPDH1, NR4A1, CA7, EBP, CDK4, CYP1A2, ERBB2, LAP3, PTPN6, MLNR, CYP2C19, GRIK2, PTGER3, GRIK1, ATM, ACP1, AXL, GPR34, ADA, PTPN22, TKT, CHRM2, SLC22A12, GRIA4, KCNH2, ALK, ABCG2, SCN4A, PRKAG1, KDM7A, IGF2R, CA5B, NMUR2, BRD3, PRKCA, NR1H4, CERT1, DNMT1, CTSL, VARS1, SLC37A4, CDK9, CCN6, PDE9A, KCNA7, HK2, ADORA3, ANPEP, XDH, MET, GNAI3, POR, PLA2G4A, SLC44A1, HTR6, ABCB1, FFAR1, PRKCE, CYP19A1, PREP, ABCD2, BACE1, GRM4, NEU4, ECE1, KDM4A, HTR2B, AMD1, ADRA1D, ADH1A, AKR1C4, VDR, ADORA2B, SRC, PTPRA, EIF2AK3, CCND3, CLK1, FGR, PNP, PYGL, CA12, RPS6KA3, CCNA2, CHEK1, CYP1A1, TUBB1, TDO2, NPY5R, HTR3A, ALDH2, ALDH1A1, UGT2B17, LPAR2, LIMK1, ABCC1, KDM2A, PARP1, PHLPP2, CA5A, CYP1B1, HSD11B2, TACR2, MMP9, NEU2, TNNT2, RASGRP3, HSP90AA1, IL1B, KAT5, SERPINA6, TPMT, GALR3, STS, BRD4, CYP3A4, PTGER1, MAPK8, AHCY, LPAR4, POLH, PYGM, PTGDR, ITGB1, IGFBP2, P4HTM, GRM2, GAPDH, MAP3K8, MMP8, NR1I3, MVD, DRD4, TOP2A, PLA2G1B, CYP2A6, HCAR2, TSPO, AKR1B10, MAPK9, TOP1, PTGS1, F10, IL6, HDAC3, ERN1, CHRNA4, ACHE, CYP2C9, POLK, BRD2, PPARG, AGTR1, S1PR1, HSD17B1, NUDT1, BRAF, PTGES2, XPO1, FABP4, GLRA3, IGFBP5, KCNQ2, GABRA2, CBS, POLI, LTA4H, PTGS2, CD22, SLC16A3, FABP2, HTR2A, HSD17B2, ELANE, POLB, CFTR, FABP3, FBP1, FLT3, LGALS7, AURKB, KDM6B, NME2, NTRK2, NPC1L1, SMAD3, CYP2D6, CCR9, CYP51A1, CDK1, FUT7, OPRL1, HSD17B3, ICMT, GSR, F3, PLA2G4B, RIPK2, PDE1B, PTAFR, CA4, PHLPP1, GSTM1, DYRK1A, FGF1, CACNA2D1, ITGAL, CCR2, MTNR1B, MCL1, SRD5A1, MGAM, CDC25A, EPHB4, PTPN2, MC4R, FASN, ADH7, SCN9A, PLK4, S1PR3, SLC22A6, HTR1A, CPT1A, ALOX5, METAP2, GNPAT, TBXA2R, PABPC1, KCNA6, HTR4, PTGER2, SLC5A11, HTR2C, FFAR4, HRAS, GNAI1, CDC25B, CCNB3, EPHA2, SIGMAR1, PRKCB, MME, ADRA1A, HDAC6, RNPEP, MAPK3, PIK3CG, GABBR2, ADRA2B, PSEN2, GRIN1, ALOX12, HSPA1A, COMT, CASP6, CTSK, FUT4, PLD2, BRPF1, CBR1, ESR2, TERT, P2RY10, DPP7, PGAM1, ABAT, CA1, BDKRB2, CTSA, CHRM4, MTNR1A, AHR, S1PR5, MMP14, SSTR4, LGALS4, P4HB, AMY1A, GABRA5, AMY2A, MMP1, INSR, NADK, FLT4, BTK, CYP11B2, PTGES, SLC1A2, DYRK1B, IMPDH2, ILK, PTGER4, LCK, ADRA2C, NUAK1, KAT2B, PARP2, ADRA1B, NISCH, KCNA3, NQO1, TBXAS1, DRD2, AOX1, GNAO1, MAPK10, MGA, CMA1, HNF4A, HCRTR1, GLRA1, PPM1A, GRM5, LDHA, CA9, KDM4C, NOD1, LARS1, IGFBP6, PGD, CYP21A2, LTB4R, PRKCH, PSAT1, VCP, UGT2B7, F2, SELP, CYTH3, ITGA4, CA14, CSNK1D, TNNI3, KCNK2, SI, JAK2, SLC18A2, MAPK14, NR0B2, DRD1, CASP1, TNNC1, CD38, BCL2, ERCC5, TRPV1, ENPP2, DAO, RELA, ATG4B, GBA1, CCNA1, MAP2K1, PTPRF, SIRT1, RPS6KA5, KCNA4, IKBKB, PDE8B, HSD11B1, MGMT, PDE2A, TYR, ADRB3, ABL1, CD69, SSTR5, TACR1, TRPA1, AOC3, ESR1, LPAR3, BMP4, GABRB3, PRSS1, RAF1, TYK2, G6PD, AR, APP, LGALS3, GRM7, SQLE, MCAT, SLC7A5, KDM3A, GPR35, MTOR, VEGFA, FTO, MAOA, ERAP1, CHRNA7, PDE7A, NEK6, IGFBP3, SLC1A1, MTRR, HPRT1, ADAM17, ACE, GGH, FDFT1, NOX4, S1PR2, PIM2, FOLH1, TTL, SPHK1, GRIK3, CDC7, TREH, CNR2, EPHX1, KCNN4, DNMT3A, FGFR1, DNPEP, GRIK5, PON1, CHRM5, CSNK1E, KDR, FABP1, C6orf58, PTGDR2, SELL, RXRB, SLC13A5, NDUFAF1, PTGFR, PDGFRA, PTPRS, PLCG1, GPR18, JAK1, MMP7, LDHB, GABRA1, PPARD, S1PR4, TEK, SLC16A1, CD81, ALOX15, ADAMTS5, CASP2, CYP11B1, GSK3B, AKR1C3, SCD, ITGAV, PHF8, CHKA, TF, CHDH, POLA1, OPRM1, NEK2, GRM1, SNCA, SREBF2, FAAH, APEX1, UPP1, SSTR3, CHRM1, PDE4D, PGR, MMP2, PIK3CD, KDM4E, NOS2, PTPN11, LSS, GRIA2, PLAU, P2RX7, KDM5A, AKR1C2, PPP2R5A, MPO, NLRP3, ATP12A, EGFR, KDM4D, KCNA1, CETP, CYP26A1, AMPD3, PNMT, TAAR1, JUN, MMP16, OPRD1, MAG, GRIN2B, KIF11, GSTK1, HSPA5, CHRM3, HTR1B, NRP1, SSTR1, BCHE, GRM3, CDK7, TTR, CXCL8, ALB, HK1, SLC6A2, PTPN1, CDK2, PTPRG, HIF1A, MAP3K9, TNKS2, IRAK4, NR1H2, KMT5A, CHAT, HSPA8, CTSG, PCSK7, EPHX2, TAS2R31, CXCR2, PDE10A, ADORA1, TUBB3, TNKS, LYN, ADRB1, DPP4, NQO2, P4HA1, CCND1, RXRA, DNMT3B, RORC, HEXB, RARG, PFKFB3, IGF1R, NEU3, HDAC8, CTSV, RBP4, PDGFRB, LGALS8, TRPV3, KCNN1, KCNA2, HMGCR, PLK1, PLA2G2A, CHRNB4, CTSB, SLC28A2, LPAR1, KDM5B, NR3C2, NME1-NME2, FYN, GABBR1, PIK3CB, IGFBP4, GRIA1, MAPT, ADK, AKR1C1, DHCR7, PRKCG, MGLL, TRPM8, CCNE2, ATP1A1, EIF4H, F12, NR1H3, PPARA, IL4, CDA, SLC29A1, IKBKG, NAAA, FNTA, BHMT, PTGIR, FGF2, RCOR1, UQCRB, SRD5A2, PYGB, SERPINE1, OXER1, GLRB, HRH4, CASP3, EDNRA, GRK6, PIM1, NR3C1, PDE4A, HAO1, TADA2A, DHODH, KDM1A, CYP26B1, TLR2, ST3GAL3, GATA3, CNR1, PDE4B, HPGD, GLUL, GGPS1, NFKB1, SSTR2, MMP13, SIRT2, SLC6A3, PDCD4, MAP3K7, CES1, MAPK1, MMP12, KISS1R, MST1R, TYMS, IL2, MYOC, KYNU, BCL2L1, PIK3CA, CRHR1, FABP5, FUCA1, CYP2B6, ADRB2, LPAR6, SP2, RGS4, METAP1, AKT1, HEXA, ADORA2A, HPGDS, CDK5R1, OPRK1, LGALS9, STAT3, CCNE1
Column: Table3.XLSX-Sheet1-ACLY
Caption: Click here for additional data file

Paper: PMC9451491
